Paper: PMC7136136
Gene lists read by software from the paper's tables and supplementary files (Rummagene). Names were converted to human gene symbols, whatever the organism studied; row order is not kept.

Column: FSB2-34-5435.nxml--Protein_Names
Caption: Volcano plot in Figure 4A shows the differentially expressed (FDR 0.05, S0 correction of **2**)  The list of significantly enriched (FDR 0.05, S0 correction of 2, corrected for multiple testing) proteins in sEVs compared to hEVsNINJ1NIT2NKTRNPEPL1NTMNTN1OATOCLNOSGEPPCK2PDCD4PDCD6PLAUPMPCAPNPOPOLR1DPOLR3APOLR3BPPWD1PTX3RHBDF2RPL10RRADSFRP1SH2D4ASHMT2SLC29A1SLC39A14SLIRPSNRPCSNX18SPIN1STC1SUCLG1SUSD5TEP1TFAMTFPI2THBS2THY1TMEM55BTOMM70ATOP1TPP2TRMT1TRMT11TRMT61ATSTUSP43WNT5A
Genes (51): AAMP, ABHD14B, ABI3BP, ACADVL, ACO2, ACOT1, ACSF2, ADAMTSL1, ADGRL4, AEBP1, AKR1B1, AMPD3, APOC1, APOE, ATE1, BCCIP, BGN, BRD3, C1R, C3, CCN1, CCNL1, CD81, CD82, CDCP1, CDH11, CIAO1, CMSS1, COL7A1, COMMD5, CRIP2, CS, CXCL1, DDB2, DDT, DENND10, DENR, DNAJC3, DPP4, EFNB1, ELP2, EMILIN1, EMILIN2, EPCAM, F11R, FBLN2, FDXR, FKBP5, FLT1, FZD2, HDHD5

Column: FSB2-34-5435.nxml--Protein_Names_1
Genes (51): GAR1, GDF15, GLRX, GNG10, GNPNAT1, GREM1, GSPT1, GTF2F1, H1-0, H1-1, H1-10, H1-3, H2AC21, H2BC14, HAPLN1, HDGF, HDGFL3, HMGA1, HMGA2, HMGN1, HSPA4L, HSPA9, ICAM1, ITGA7, JAM2, KATNAL2, LAMA1, LAMB1, LAMB2, LAMC1, LHFPL2, LONP1, LRIG1, LRRC15, LUC7L, LYPLA2, MACROH2A1, MACROH2A2, MAP1S, MCAM, MECP2, MELTF, METTL1, MGLL, MMAB, MMP2, MRGPRF, MYL1, NADK2, NFIC, SNU13

Column: FSB2-34-5435.nxml--Protein_Names_2
Genes (50): NINJ1, NIT2, NKTR, NPEPL1, NTM, NTN1, OAT, OCLN, OSGEP, PCK2, PDCD4, PDCD6, PIP4P1, PLAU, PMPCA, PNPO, POLR1D, POLR3A, POLR3B, PPWD1, PTX3, RHBDF2, RPL10, RRAD, SFRP1, SH2D4A, SHMT2, SLC29A1, SLC39A14, SLIRP, SNRPC, SNX18, SPIN1, STC1, SUCLG1, SUSD5, TEP1, TFAM, TFPI2, THBS2, THY1, TOMM70, TOP1, TPP2, TRMT1, TRMT11, TRMT61A, TST, USP43, WNT5A
